Gene lists read by software from the paper's tables and supplementary files (Rummagene). Names were converted to human gene symbols, whatever the organism studied; row order is not kept.

Genes (23): BEST1, C1S, DAGLA, ELOVL2, EMG1, FADS1, FADS2, FADS3, FEN1, FTH1, LPCAT3, MYRF, NPIPA1, NTAN1, PCOLCE2, PDXDC1, PHB2, PKD2L1, PTPN6, RAB3IL1, RRN3, SYT7, TMEM258
Column: pone.0194882.s005.xlsx-GeneTestResults-Unnamed_1
Caption: statistically significant (p<5x10-8) (see S4 Table). Gene-based tests uncovered 199 significant gene-FA combinations (see **S5 Table**)  Significant results of the gene based tests that predicted FA/FA ratios using SNP data including adjustment for dietary covariates.(XLSX)  Click here for additional data file

Genes (21): AGPAT4, C1S, DAGLA, DARS1, ELOVL2, EMG1, FADS1, FADS2, FADS3, FTH1, HBS1L, MCM6, MYRF, PDXDC1, R3HDM1, RAB3GAP1, RAB3IL1, SYCP2L, TRIM58, UBXN4, ZRANB3
Column: pone.0194882.s002.csv--Unnamed_11
Caption: 252 unique SNPs and nine unique 1MB or smaller loci on seven different chromosomes. **S2 Table**  Significant results from the GWAS predicting FA (8) and FA ratios (15) without dietary covariates.(CSV)  Click here for additional data file

Paper: PMC5898718
